Paper: PMC11793774 (part 7 of 25)
Gene lists read by software from the paper's tables and supplementary files (Rummagene). Names were converted to human gene symbols, whatever the organism studied; row order is not kept.

Column: ppat.1012456.s005.xlsx-pDC_NX-Unnamed_0
Genes (425): C5AR1, SUMF1, SCT, RETREG2, DNAJB6, INSIG1, CFD, ARHGAP18, PLEKHM1, PLA2G6, NAPSA, SLC41A2, IER3, MEGF9, NDUFAF3, WFDC2, PIK3CD, SNRNP200, PIK3AP1, GLUL, TUBB6, AHNAK, DHRS1, CYB5A, SEC61G, MAP2K6, SAMTOR, PCMTD1, GOLIM4, MAK16, TMEM59L, CEPT1, FCGR1A, BCL3, NMT1, MTIF3, TMCO1, THBD, ASCC1, CST7, GPHRA, TCIRG1, STXBP2, LTV1, HCK, PRPS2, TSPAN13, ERC1, DSTN, NDUFA9, PTRH1, PRELID1, PLXDC2, SMYD2, MS4A6A, CLTB, PDE7A, SLC35A3, CYP27A1, LRP1, RAB13, SLAMF9, UNC119, MRPS25, CERS5, C1QC, GLB1, CIB1, RAB11FIP1, ALG2, LYAR, GLIPR2, AGFG1, H2BC18, TRAF4, BCL7C, VPS13B, SOCS1, IL18R1, SYN2, MRPS9, MED4, BIRC3, AKR1B1, CNP, DIPK1A, STMN3, APOC4, POLR1H, FGD6, ANXA5, PAG1, NIBAN3, ELOF1, ACAD10, ZYX, KCNH7, MS4A7, RNF19B, GTF3C6, MAPKAPK2, ATP13A2, TREX1, IFI27, LIMD1, LAP3, GPNMB, PARP9, RAPGEF1, ADGRE2, FN1, GSTZ1, NDUFA8, GOLGA7, CHI3L1, CPQ, SELPLG, ZFP36L2, HYOU1, CIB2, COQ8A, S100A10, GPCPD1, ANKH, ZNF326, SAT1, CREG1, BDH2, MSMO1, TBCC, ZNF514, GPR65, TTC24, PDE1A, SLC51A, MMP25, ANKRD54, FBXO6, BTBD3, CCDC66, IFT52, ARHGEF3, CCL18, USP48, ITGB1, GPX1, SRSF6, PI4K2B, CD9, COA6, SEC24D, FOS, IRF7, TLR7, SDF4, IDH3A, IL6ST, ANXA2, TREM1, IFI30, LIPN, PLAAT4, PPDPF, ZCCHC8, PPME1, TENT5C, CAMP, AIF1, NAPA, POLR2D, NAAA, TESK2, YWHAH, SLFN5, CD79B, SETD2, MARCO, AXL, MX1, SMCO4, SLC11A1, S100A4, CLIC1, FDFT1, ZFYVE16, CD58, TMEM86A, SEC23B, LRCH3, TAF5L, FBH1, INPP5D, MRC1, UNG, RUBCNL, HEATR6, CD63, NXPE3, CAMK1D, RAMP1, RARA, FOXN3, YWHAE, SNRPD1, ZMPSTE24, CHIT1, RBPMS, CSPP1, LY86, FABP5, RBM4B, BTG1, HDDC2, ANXA4, TRAF3, CXCR4, ZMYND11, SH2B3, APOL2, PDCD7, SRPRA, DSC3, DCTPP1, GAS7, NUCB2, ARHGAP6, ITGB7, HSPA9, INSM1, CST3, PARP6, CD33, EMP3, HPS3, HIVEP1, VAMP3, CD44, SNX15, INTS12, ITGAX, CTPS1, DEK, TMEM268, CD163, GPR137B, TSC22D3, STAT1, FGFR1OP2, ALOX5AP, LENG1, NFKBIA, EPB41L3, HSH2D, TBC1D25, REPIN1, ISG20, TSPYL1, SDHC, SH3BP2, GADD45B, PEPD, BIRC2, SLC7A7, EIF4B, PLD4, OXA1L, H2AZ1, KDM2B, OTULINL, ADSS1, TMEM38B, SPCS3, FYB1, FBXL6, ADORA2B, EBNA1BP2, A4GALT, PLCB3, IGFLR1, SMIM29, PPARG, GLS, SSH3, VIM, EIF2S2, LGALS3, PRDX1, MIIP, PSMB9, CNTNAP2, MFN1, MAGT1, KLRF2, TUBA1A, NSUN2, ZNF92, SERINC2, ERICH1, LILRA5, DDX60L, NXF1, DLG1, VAPA, ABHD2, MGST3, RGS7, REEP3, ABLIM1, CEP192, IDH1, DNAJA1, RRBP1, APOE, S100A11, CD36, PPP1R14A, MGST2, IDH2, ETNK1, VMAC, CD1D, MVD, KRIT1, CARD11, EIF2B1, CDK14, TRPV2, SRI, CD68, ISG15, PLA2G2D, TRAFD1, SP110, SREBF2, DDIT4, MMP14, CCR1, B4GALT1, PYCARD, TSPO, STAMBPL1, GPR171, CEBPB, ADAM19, UBE3A, IFI44L, CNIH4, IPO7, PYGL, ADAR, IL10RA, TRA2A, LYZ, PDLIM1, TUBB2B, YPEL3, NTPCR, CYB5R4, SERPINA1, DBNDD2, VPS28, SNRPB2, CPM, ATP6V1D, IFIT5, SWAP70, RDH11, MCL1, HCST, CD151, HNMT, CDHR5, NDUFAB1, SOCS3, TMEM132A, IL2RG, TPM4, SMS, STK3, APOC1, FCHSD2, LTA4H, FABP4, TM9SF3, CKS1B, SPTSSA, ELL3, RTL8C, DHRS7, RETN, S100A2, EEF2K, ENO1, LRRK2, SLC38A2, VCF1, CD300LF, IRF1, ZBTB1, BAIAP2, FGR, CXCL16, VMO1, MZB1, MIGA1, MAP3K5, ASAH1, GORASP2, DNPH1, PGD, SPI1, TBC1D10B, TSPAN3, DCXR, LDLRAD4, SLC25A1, PTK2B, RTN4, SYK, DDX39A, TRIM25, CA5A, RGCC, CD14, SH3BP5

Column: ppat.1012456.s005.xlsx-Recovered_Sheet1-Unnamed_0
Genes (117): DTX3L, CAMP, NT5C3A, CAT, CD38, CCL18, HEXB, OASL, CD74, CPVL, ADORA2B, MX2, IFI35, APOC1, HERC6, GPCPD1, LYZ, PPT1, SAMD9, OAS2, LRP1, XAF1, CXCL16, RBPMS, DDX60L, MT2A, PML, STAT1, CMPK2, SHFL, SAMTOR, LY86, PSMB9, PHF11, STAT2, IFI30, CTSH, IFIT1, HACD4, SP100, RSAD2, EPSTI1, TREM1, LTA4H, IFIT3, PLAAT3, DDX60, ZNFX1, IFI6, APOL2, GIMAP6, HNMT, MX1, OAS1, PSAP, CXCL10, MRC1, SYN2, FABP5, PI4K2B, ALOX5, GBP7, IRF7, ACAD10, CYP27A1, PARP14, MCEMP1, RNF130, TYROBP, IFI44, RARRES1, FCER1G, APP, NAAA, IFIT2, PSME2, RIGI, TRIM5, UBE2L6, ISG20, HERC5, APOE, RNF213, ADAR, TNFSF10, AIF1, RETN, PPARG, IRF9, TRIM22, IFI27, PLAAT4, LILRA3, MS4A7, PLXDC2, IFIT5, DHX58, ASAH1, KCNH7, CD36, APOL6, CFD, CST3, NAPA, ALOX5AP, SERPINA1, ISG15, EIF2AK2, PRCP, NPC2, YPEL3, CD14, ABCG1, GBP3, CD9, FKBP5, VMO1

Column: ppat.1012456.s005.xlsx-Recovered_Sheet2-Unnamed_0
Genes (550): CYP27A1, TLR4, CD86, IRF7, RAB31, CLEC4A, TECR, RAB11FIP1, GSTO1, ITK, PDE4D, G0S2, MCEMP1, FGD2, SERPINB9, EVL, SOD2, HEXA, TIPE3, FTL, CST3, LITAF, PSAP, FGR, MEF2A, STK17A, AQP3, HMGB2, DPH2, QKI, DNAJA1, CPM, TNIK, MAP3K8, S100A2, PPT1, CEBPD, PLEK, ECE1, IDH1, SELL, TC2N, SLCO2B1, TIGIT, ACAP1, SLAMF9, EEIG1, NPC2, FLVCR2, AGTRAP, TLR2, MTHFS, FUOM, PTTG1IP, IL2RB, APP, ARID4B, CREG1, NEK6, ARHGAP15, SYNRG, MS4A7, CHMP2B, RELT, BICDL1, ITGAM, CHST12, FGL2, CAMK4, H1-2, LILRA5, CTBS, ISG15, TCEAL9, PTPN12, PSMB5, SYK, RUNX1, CD3E, AKR1A1, KLHDC8B, FCHO2, BRI3, HCK, FCGR1A, MPEG1, HEXB, ISG20, INPP5D, PFDN2, LIPA, GBP3, ITGAX, TRAF3IP3, RRM2, CARD11, BLVRA, SGK1, KYNU, MITF, CAMP, COLEC12, DSTN, ADAMTSL4, OSBPL11, HNMT, ADAM19, RIPOR2, CD3D, VAMP8, SPINT1, TPP1, CNDP1, SH3BP5, ABHD5, CD63, TALDO1, CLEC7A, CARD9, CEBPB, AKR1B1, IGSF8, RTN4, CLEC4E, PAG1, MINK1, CTSA, ADAP2, YBX1, PRKCB, HSBP1, ADGRE1, LYZ, CTSD, PZP, SYNGR2, CD38, ABCG1, CD9, SCPEP1, BHLHE41, UBASH3A, NAAA, TGM2, S100A9, TXNIP, PLAC8, PRELID1, SIRPG, GSN, FN1, TAPBPL, ALDH1A1, RENBP, TMEM150B, APOC1, ASAH1, CFD, CAT, CYBA, GPX1, CAPZA2, PDZRN3, CD3G, NFE2L2, CLDND1, DPYD, UNC93B1, GAS7, IDH2, AKR7A2, CTSZ, CD177, PDLIM1, ANKRD44, CBLB, BCL11B, MRC1, BCL2A1, FAM89A, STXBP2, EPB41, EFHD2, ADORA2B, IRF1, FCER1G, PTAFR, SCML4, FABP4, SLC4A7, LRIF1, SCARB2, RNASE6, PRKAR2B, SNX25, NCF2, HVCN1, MS4A6A, LTBR, RNF130, PIK3CD, SAMTOR, TSC22D3, SDCBP, MFSD1, CD68, CORO1A, PLXDC2, GPR34, IFI30, CACNB4, MPP1, CDA, CCDC69, DNASE2, SAT2, CASP1, CCDC88A, RNF13, PPP1CC, SLC31A2, NCOR2, TGFBI, DUSP1, FPR1, HMOX1, VMO1, IL1B, APOC4, ACAD10, TYROBP, SNX10, M6PR, ETS1, IGSF6, LMNB1, SPI1, CD59, CYFIP1, RNASET2, UBE2E2, SENP7, CD81, PPARG, PEBP1, SQSTM1, FTH1, RMDN3, ITPK1, HEBP1, NAGK, RCSD1, LIMD2, TSPO, LAMTOR1, TBC1D10B, ICOS, C1QC, MSR1, GZMA, PRDX1, APOBEC3D, IFNGR2, YWHAH, TREM1, CHI3L1, CD101, ACP5, NCOA4, RNF213, ARRB1, NUCB1, PLBD1, GIMAP4, CD36, ZEB2, KLF12, GSAP, DHRS7, TMEM176B, HERC6, MGST3, APOBEC3H, ALOX5, ANXA2, CTSS, PLEKHB2, ARHGAP24, QSOX1, UBB, VEGFB, ALOX5AP, FOS, PLAUR, CXCR4, LGALS3, RASSF4, PROS1, BTG2, DNASE2B, CLEC2B, STK17B, ADA2, LST1, HSP90B1, RTN3, FNDC3B, HACD4, RGCC, S100A6, SYTL2, LILRA3, ACTN1, GPX4, CD2, PLTP, ABLIM1, SLC36A4, SKAP2, CD247, OLR1, GCA, KCNMB1, MBNL1, CISH, HK3, GLUL, FHL1, FABP5, LMNA, OAS2, RASGEF1B, SH3KBP1, AP1S2, LY86, CHST11, LRBA, CPVL, SYN2, PYGL, PYCARD, GIMAP7, ATP6V0A1, CTSH, BLVRB, CAPG, ABTB3, MGST2, UBE2L6, SLC11A1, PRCP, STAT1, CYTIP, CD163, RBPMS, RAB32, GNS, CD74, STK39, CD151, SNX3, SVIL, CCDC88C, CD5, SAT1, RBM47, PLAU, MCTP1, GABARAP, KCTD12, C1QB, NFATC2, SLC7A7, SRPK2, CD14, LAIR1, ADGRE2, PILRA, LMO2, CCL18, DENND2D, MKI67, SEMA4D, APOL2, APLP2, DAPK1, GPCPD1, OASL, CENPF, GSTP1, RARRES1, PHLDA3, JUN, STX3, FYB1, ATP1B3, PCED1B, PNPLA2, SEPTIN9, SLC29A1, AGPAT2, S100A8, SORT1, H1-3, TNFSF12, CEACAM5, PFAS, IL12RB2, AIF1, STING1, TKT, PLA2G15, CD7, CYB5D2, TCF7L2, FCGR2B, FUCA1, PCBD1, STMN1, HMGN3, SATB1, MARCO, LGMN, MPZL1, VAT1, CD300LF, DBNDD2, OAZ1, MMP14, LRP1, CIMAP1B, BAZ2B, TBC1D24, SH3BP2, ATP6AP1, TMEM51, ANXA5, SH3BGRL, DST, SKAP1, VIM, ZAP70, ZFHX3, TNFRSF21, ARAP2, LRPAP1, IRAK3, CTNNA1, PDE3B, SNX2, MGLL, ANXA4, PLAAT4, TUBA1A, LTA4H, ARHGEF1, TMEM86A, CSTA, TUBB6, CDH1, RHOA, CTSC, AHNAK, CSTB, CYSTM1, RAB13, GIMAP8, IL13RA1, ANXA7, CYBB, GRK3, GRN, GIMAP6, DGKA, IGFBP4, CPQ, HERPUD1, ARHGAP18, ANXA1, FDX1, GPNMB, GNG2, SP100, CXCL16, NRP2, IRF5, TSPAN4, THEMIS, PPDPF, CYFIP2, PPP1R16B, SPMIP1, PEPD, ZC3HAV1, NCF1, TM6SF1, SDC2, CSF1R, IRF8, TNFSF10, H1-4, CXCR3, VAPA, IFI27, PRKCQ, CLEC12A, CHIT1, LYSET, TAGLN2, ATP6AP2, RETN, C5AR1, SPOCK2, ARHGAP45, RAB30, STAC3, SEMA4A, SHTN1, CTSB, C3AR1, IKZF1, CLEC2D, SPATA6, ANPEP, SERPINA1, LYN, ABHD2, SEPTIN6, KLF4, CDC14A, PRKCA, DNAJC25, PRP4K, STX7, CR1, CDC42EP3, ALDH3B1, LCK, PGD, GZMB, DAB2, CD83, LAMP1, EPSTI1, ITM2A, APOL6, RRAGD, APOE, KLRB1, APOC2

Column: ppat.1012456.s006.xlsx-Adventitial_Fibroblast-Unnamed_0
Genes (688): PLAAT4, FMOD, PSMA3, GLIPR2, IGFBP5, CFAP36, TNFRSF1B, ID3, ALDH1A2, DBNL, JMJD1C, DHX58, CCL11, THBS2, ARHGDIB, RRAD, NKIRAS1, SELENOF, GSTK1, TNFRSF10A, MAOA, DDRGK1, SCAMP3, RPL37A, RGS16, P4HA1, PLEKHH2, COX7A2, PSMB2, TBX2, GPX1, AKAP17A, SKIC8, GAPDH, RBIS, BAG3, GLRX, MRPS34, SHISA5, PTX3, COL3A1, SPEN, LSM4, ATP8A1, TAPBPL, PTGR3, HEBP2, TMED1, ITPKC, RNF149, ATP5F1B, NR4A3, UQCRC1, SLC25A30, PSMD4, TMEM128, IFI30, DDX3X, AAMDC, AP2S1, CTSL, HEXIM1, MX1, ST7, SP100, ITIH5, FEZ1, ATP5PD, CALR, LPL, REL, SF3B4, FKBP5, CLK1, CD74, RAB13, PCMTD1, TMBIM6, RPL28, PRDM6, NFE2L2, ZC3H11A, MDH2, CD44, MIDN, KLF10, CYP1B1, CSRNP1, MYO1D, IL6, TMEM176B, HOXB6, EIF2AK2, SCARA5, FOXF2, PARVA, SLX1A, NOX4, SERPINF1, KDM2A, SRM, UFD1, SELENOK, CD63, MPC2, PPIB, TMSB10, COX6C, RBP4, PRDX6, AKAP12, PI16, TCF21, ZGPAT, TMEM205, NDUFS7, HSP90AA1, RASSF2, RPS13, KIRREL1, IFI27, NAALADL2, MRPS15, BCL3, RNF181, EMC7, POLR1D, NDUFS6, NCALD, ERRFI1, BMP2, COXFA4, SRSF5, RAB10, PRADC1, ZYX, IL15RA, BHLHE40, RHOB, HIPK1, SKIL, SND1, PHF1, GSN, PLXDC2, CCT6A, CLN6, PDGFD, RPL32, ETHE1, SEMA3D, IL18BP, NDUFB8, NRP1, RPS15, NDUFB4, MT-CO3, TACC1, RPL6, GUCY1A2, DEPP1, FAT4, ADAR, RPL7A, RER1, MBD3, HERC6, KDELR2, PPL, TPGS2, PSMF1, C1S, NAV3, EIF1AY, FAM13A, MAFF, CFL1, CRYAB, CLEC3B, SLC66A3, EIF4G2, CALCOCO1, SCAND1, CLIC1, SH3GLB2, TSC22D1, CCDC3, PDIA4, PSENEN, ENO1, SEPTIN7, DCN, TCEAL8, SRP14, SOCS3, CLK4, ARL1, PLTP, MYH10, RPS4Y1, SLC39A4, ELN, IGF2, OTUD1, KCNH7, TIMP3, DPH3, PARK7, SF3B6, FIS1, DLG2, COX5B, CDC40, PCMTD2, COX6B1, MYL9, PPIG, NR4A1, EEF1B2, THBS1, RIGI, CHD1, LGALS3BP, MT2A, SLFN5, SERTAD1, SURF1, PSME2, ATP5MC3, NR1D1, TAGLN, RP9, YBX1, HSPB1, PRPF31, PSMB10, CCL19, AP2M1, SFTPB, SPTBN1, IGFBP4, XAF1, NDUFS8, ATOX1, SPATA6, CREB3, NPM1, C1QTNF2, LEPR, AHNAK, HSBP1, LUM, TBX4, ANXA1, MPDU1, CCDC107, BTG2, MT1X, HNRNPA0, TCF4, CD34, MAP2K5, EI24, CYB5B, COPZ1, CTDNEP1, TDO2, PDIA6, FSTL1, GUK1, FAM20A, STK25, PCBD1, RPN2, MICB, UBE2J2, SSU72, ACTR1B, HSPA5, ISG15, UBQLN1, CTSD, SLIT2, IFI35, HERC5, KANK3, FAM111A, RPS20, RIC1, PCOLCE, UBE2L6, MVP, MRPL57, ATP5PB, C1R, ASIP, CST3, IFI6, NDUFA1, COPG1, PSMB8, DDX5, MT-ND6, CDKN1A, SLC39A13, ITM2C, DPT, TSPAN6, NDUFA9, FNBP1, ENAH, IER5L, ADIRF, B2M, MRFAP1, RAB31, TRIM21, COL4A1, C1QBP, NF1, ZBTB20, PPIL4, RPS17, LBH, SOD2, CENPC, NXPE3, ITGBL1, OAS3, PPP1R10, PSME1, SEPTIN5, PSMA1, VCAM1, VEGFB, CD151, WDR1, TAX1BP3, BNIP3, FADS1, HMCN1, JUNB, ZC3H12A, GOLM1, MARCHF2, PM20D2, AGTRAP, MYL12B, UBB, NDUFA2, SLIT3, RYR2, GADD45A, PKIG, PHPT1, STAT2, MACF1, OLFML2B, ZFR, EPAS1, IER3, TNC, AKAP9, PCMT1, MT-CYB, JUN, ATP5F1E, WDR13, GBP3, CCN1, LARP7, MXI1, NFKBIA, PIM3, SPAG9, TXNIP, OLFM1, ATP5F1A, RPS4Y2, ATP1B1, COMMD4, RNASE1, CIRSR, ICAM1, PGK1, PSMA7, DENR, MMP2, NCBP2, KLC4, TAF1D, ANXA3, ARHGAP21, COPE, GSTP1, RTF2, LOX, COL1A1, UBXN7, SMDT1, SMARCA2, FBXO6, MT-ND5, MRPL20, MT-ND3, ANKRD44, ECRG4, NPM3, NDUFB7, CD59, SERPING1, MRPS14, DNAJC25, YIF1A, HMOX1, ACTB, RPS4X, CXCL3, NFIA, FN1, FOSL2, RAN, NAPA, EGR1, SEMA5A, NCKAP5, SCN9A, DOCK4, CWF19L2, TOP1, NR2F2, PSMA4, GOLPH3, MICOS13, TCP1, TANC1, COL1A2, RAB5A, APOL4, NHP2, LMAN2, BST2, PTGDS, ECI1, CXCL14, ALDH6A1, BGN, YJEFN3, SFTPC, TNFSF13B, POLR2C, NDUFB9, IFIT2, H1-4, MRPS6, PF4V1, EPB41L2, EVA1B, IGFBP7, UQCRQ, CD40, DYNLT1, MX2, DCTN3, DLC1, SFRP1, DBI, IFIT1, RSL1D1, EIF3G, RCC1, BUD23, HGF, PSMA2, RPS2, NID1, TIMP1, IRF2, CLDND1, TPM3, LAP3, G3BP2, ENY2, IFIT3, MAP1B, SERPINE1, RBPJ, APOL6, MYOC, CASP1, SPTSSA, RPS16, PSMB6, RNF19A, PLA2G4C, ZFP36, RPLP2, BTN2A2, RHOA, OAS2, CDC42EP1, EPSTI1, MAML3, CCDC9, TMEM59L, CAPZB, MAP3K5, TMEM70, COX5A, APP, PML, AKR1B10, DDX3Y, POLG2, IFI44, ANGPTL4, P4HB, GSTA4, CPE, JUND, PSMB9, PDZD11, ATP1B3, SAMD4A, CLU, IFIT5, RNF213, SLIRP, PSMB3, UBXN6, SNRPD3, STAT1, RNF121, CXCL16, WSB1, NR4A2, LGALS3, CSNK1A1, CHI3L1, ATP5PO, ABCA1, CXCL10, DDX60, SPARCL1, KLHL23, MACROD2, IGSF10, MAGI3, KRTCAP2, MARCKS, QSOX1, RBMS3, ACSS3, SNF8, PTGER4, GBP7, KLF6, CCNI, GAR1, TUBA1A, COX7B, GPC3, CHI3L2, CWC27, ID4, ALDH3A1, HNRNPH2, BOLA3, MYC, TMED10, TCF12, HSP90B1, SEC61G, COL6A3, FBLN1, PSMD13, ASPN, FBLN5, RGCC, MAP3K8, IGF2R, MTURN, PRRC2C, KMT2E, ETS1, UBE2V1, CCNH, NELFE, TMEM258, PNO1, COL14A1, DDX17, SLFN13, HIPK3, ZNFX1, ERH, OMD, FXYD6, SAMD9L, TAPBP, CH25H, ADH1B, G0S2, APOD, IMMP2L, OGN, CLIC4, CAP1, MAT2B, ETFB, VGLL3, STING1, PTGS2, CSRP1, GANAB, UBE2F, HNRNPA1, DCBLD2, RECK, ABCA6, APOL2, UBL5, NFIL3, TNFAIP2, SEC61B, TNIP1, C11orf96, PLAAT3, COL4A2, NEXN, EIF3E, COX17, DAD1, SPRY1, SLC38A2, IFI44L, CHL1, LTBP2, TBC1D2B, MAN1A1, KLF4, KDM6B, LAMTOR4, COX4I1, NMI, PDLIM2, ELF2, ZFP36L1, TIMM17A, ADAMTS1, IRF7, PSMB5, PSMB1, FNDC3A, PDIA3, GSTM4, MRI1, TOPORS, HSPD1, DNAJB1, EXOSC7, C7, PARP14, BPNT2, EXOC3, SLC44A1, CCT8, IFRD1, PRDX1, CCNL1, FGFR1, GADD45B, ACAA1, IRF9, ABCA8, GLT8D2, RPN1, ATP5MC1, CREM, TRIM22, SERPINH1, CDO1, OAS1, EDF1, PROCR, PSMA6, RSL24D1, RAP2B

Column: ppat.1012456.s006.xlsx-Artery-Unnamed_0
Genes (273): RPS18, AKT3, PPP1R15A, MT-ND4L, NRP2, EMCN, JUN, PSME2, EDN1, CXCL3, MT-ATP6, CAVIN2, RABGEF1, DEPP1, NDUFB7, WWTR1, MCTP1, PSME1, ASXL1, IGFBP5, GABRB3, MT-ND6, TSC22D3, IL1R1, TGFBR2, GOLGA7, ARIH1, IVNS1ABP, ADIRF, MINDY4, CLK1, FKBP5, TBC1D10A, HYAL2, DNAJB1, ETS2, PICALM, SKIL, DLC1, ID1, NOSIP, IDO1, VMP1, GLG1, DYNC2I1, DTX3, ARL15, FRMD4B, LLPH, MAN1A1, RNASE1, VCL, PMEPA1, CASP10, CREB5, PSMB8, PDE4D, INTS6, SPARC, F11R, PPP1R10, HSD17B4, ADAMTS1, STX12, ARRDC3, TSC22D1, RPS9, CCNH, LDLR, IL18BP, B2M, ANKRD37, MT-CYB, FBXO34, SLPI, HMGN3, BMP6, MYO1E, ST8SIA6, PTPN11, ITGA9, TMEM100, CLEC14A, EIF5, ZFP36L2, FOSB, SRSF5, NDRG4, IFI6, BACE2, IL7R, MDK, LYST, IFI27, SRP14, PTGDS, SLC25A43, H1-10, HERPUD1, ALPK1, C2CD4B, HEY1, KLF3, KLF2, GJA4, SSH1, SFTPC, ARHGAP21, MAST4, ADGRB3, GALNT18, VWF, RNF144B, CUX1, AAK1, GPIHBP1, RPS20, SLC27A5, PRR13, KPNA4, HIF3A, PSMB9, MT-CO2, PHLDB1, PPP1R2, SLCO1B3, ZNF608, PSENEN, ZNF384, GSN, DDIT4, PFDN6, MCL1, TNFRSF10A, RARRES2, BMPR2, LPL, RSL24D1, IGFBP6, SOX18, SLC8A1, PCSK5, H2AX, MYC, FBLN2, FRZB, PCMTD1, UBE2E2, MXD4, PSME4, RGS5, ANXA1, ZNF106, ARL4A, DYSF, ATP5MC3, KYAT3, PRKAA1, TNKS, COL4A1, GMFG, IFIT3, GAS1, PABPC1, PREX1, DUSP1, MT1E, SLC2A3, VPS28, MKRN2, FOS, MAP3K8, FSCN1, ID2, PFN1, TNFRSF6B, CD69, MTUS1, TSC22D2, ABCA1, IGF2, NR4A1, TRIM44, ARHGEF12, PLXDC1, VCAM1, TARDBP, WWP1, AKAP12, PALLD, NUCB1, UBE2L6, PRKCE, PCDH17, TSPAN18, ZNF446, H1-0, TNRC6B, CD74, JAM2, FGD4, APOL2, VAV3, SUCO, EGR1, SAMHD1, CLIP1, MYCT1, LAMA4, RGCC, RAB5A, UTY, PCF11, RAP1B, FAXDC2, CHSY3, HIP1, NAP1L1, TIMP1, HMBOX1, CCNI, GNG5, S1PR1, CLDN5, CDC14A, MT2A, SOX4, ADA, VAMP5, SCARB2, SNX3, NEO1, FOSL2, PLAAT3, EZR, VPS13C, NCK1, ITGB1BP1, ESAM, MAFF, NTN1, PTGER3, LAP3, FCN3, NFKB1, PRICKLE2, MT-ND2, BST2, COL4A2, KDR, CLU, NOS3, JUND, ACTR3, CXCL12, PCNT, MT-ATP8, TXNIP, GIMAP4, ABLIM1, SPARCL1, PRSS23, CD36, FAM107A, PLPP1, ZBTB16, SMURF2, UNC5B, CBFA2T3, APOE, ATL2, DENND4A, MT-ND4

Column: ppat.1012456.s006.xlsx-AT1-Unnamed_0
Genes (179): EWSR1, TMEM106C, PLA2G1B, SON, KIF5B, DEFB1, SLC25A3, SPARCL1, KTN1, FN1, WFDC2, IFI27, CYP4B1, MT-ND6, DUSP1, CEBPD, DDX24, KRT7, PKDCC, PLAAT3, PARK7, ALDH1A1, CCDC50, SDHB, RPL37A, MT-ND4, CST3, SERPINH1, HBP1, PSMB4, RNF181, TUBB2B, ENO1, PON2, CLU, NFKBIA, ATF3, RPS9, BAIAP2, CYBRD1, SRP14, NDUFV3, RGS5, COXFA4, SELENBP1, RNASE1, GSTM4, NDUFB4, PIN1, LAMTOR5, CRIP1, ARHGDIA, CFD, NR1H2, PDZK1IP1, SARS1, SCEL, ASAH1, IFI6, ATP6V1B2, WASHC3, ANXA2, TPGS2, ITGB1, DDX39B, ARID4B, CCNI, MT-ATP8, CST6, ANP32A, YTHDC1, PSMB2, KIF1C, RBIS, IGFBP7, RAP1A, LGALS3, MAL2, SRSF10, MCL1, DEK, TNNC1, B2M, BCAT1, ID2, ROCK1, SFTPC, LHPP, SEMA3B, HADHA, ZBTB16, SP100, MRFAP1, CORO1B, CNOT7, DNM2, SPARC, SFTPB, RHOB, BRD7, MFGE8, RGCC, DTD2, CNFN, IRX2, CLIP1, MT-CYB, CADM4, NDRG1, EEF1G, NOL7, RAB5B, CTSD, PTN, WNK1, SPOCK2, SRRM2, MAB21L4, RPS20, TAX1BP1, RNF5, SFTPA1, MT-ND5, AHNAK, MT1E, PDCD4, WWC2, TSPAN13, MICB, RETSAT, HSDL2, ALPI, TP53BP2, COXFA4L3, MTURN, SMIM22, PTPRF, CD74, MBIP, VIM, EBPL, NSG1, SLX1A, TFPI, STARD7, ECHS1, MINDY4, CSDE1, CD244, GPX4, MS4A15, COX7C, CDKN2B, GOLM1, DNAJB1, MAGI3, UNC13D, ZFP36L1, STAT1, RARRES1, CAPG, ERG28, PM20D2, NDUFA6, TMBIM1, YBX1, BCL7B, PVALB, PSME2, PSENEN, BOLA3, RPS4Y1, GAS6, TXNIP, RPL3, RNF103, KANK2, MT-ND4L, ST13

Column: ppat.1012456.s006.xlsx-AT2-Unnamed_0
Genes (149): ITGA2, MYH9, SFTA2, SYTL2, EPCAM, FOS, MGLL, GBE1, SERPINB1, ACSL3, PEBP4, SPIDR, GALNT10, RRAD, FOXA2, CST6, MT-ATP6, IGFL3, GPAM, ICAM1, SDC4, SYN2, RPL9, CTSD, SOX4, CP, MYC, MICB, AGR2, COX7C, RAB27A, AQP3, CACYBP, PRR15L, ADIRF, MPST, MSMO1, PLK2, RGCC, FTH1, CD59, MT-CO1, CCL20, HP, CCN2, TMEM97, FXYD5, SPAG9, RPL37A, S100A9, DUSP1, NOAZFP, LGALS3, FOSB, RABGAP1L, C1R, MFSD2A, SDCBP, PTPN13, MT-CYB, KRT19, PIBF1, GPRC5A, TNFRSF12A, CCN1, GPX4, GLUL, SLC46A2, MT-ND6, MID1IP1, CYP4B1, SLC1A6, RPS20, AGK, GJA1, INSIG1, ELF3, JUN, B2M, BCAM, AHNAK, PTP4A1, MT-ND4L, FHL1, ZBTB16, EGR1, TENT5A, GPC6, ATP1B1, SC5D, IGFBP3, CSRP2, CES1, PTPN1, HMGCS1, DBI, RPSA, SAT1, MT-CO2, CD2AP, IL33, IFI6, DOCK11, DEFB1, MT-ATP8, MT-ND2, STEAP4, AKR1C1, SLC28A3, CDH18, KRT16, ANXA2, SOD2, ACSL4, ANXA1, SLC39A8, CD74, AADAC, GADD45B, PGC, MT-ND4, PFN1, UCN3, CD36, NAB2, NFKB1, IGFBP7, CXCL3, INMT, SQSTM1, KRT7, RPS9, TSC22D3, NMU, MT-CO3, CHPT1, CXCL17, CLDN18, PDIA5, PLP2, PZP, DUSP6, SERPINA3, EIF4G2, ASAH1, OMA1, USP9Y, ARSJ, PARD6B

Column: ppat.1012456.s006.xlsx-B_cells-Unnamed_0
Genes (393): RBMX2, CNDP1, SAT2, NR4A2, COPS6, TMSB10, SRSF7, SFTPC, GPR155, SNX29, THUMPD2, N4BP1, UTRN, ITGB1, POU2AF1, TRIM4, SEM1, PDK4, IRF9, CD38, RPL37A, MT-ND3, MAP3K2, PLSCR1, GRN, NTAN1, NT5DC1, GNS, WAS, FCRLA, EIF2S2, MGP, PTPN6, WASF2, ANKRD39, CDIPT, DUSP2, CCT7, MTAP, ARID1B, SMC6, ZNF160, AIM2, NEK6, BLOC1S2, DERL3, CXCR5, CCL5, MX1, SOD2, GNL2, RGS16, HDAC7, CREM, TRAPPC11, ODF2, ZNF331, PI4KA, PCK2, DHX37, SHMT2, TMEM160, HSP90AA1, TANK, MT-ATP8, SLC25A43, CD69, METAP2, TMEM156, CYSTM1, CCDC69, FXYD5, PPM1B, PSME1, CCT4, EIF4G2, VEGFB, LATS1, RAB12, HSPD1, CDIP1, EWSR1, CTSH, RNF167, IFI16, S100A6, VIRMA, H1-3, GPR65, MT1E, DCTN4, EBF1, SRP14, LTBP4, TIGIT, LRRK1, PCNX4, MRPS25, RILPL2, PDIA3, CEMIP2, GTF2A2, KDM4C, CD44, DBNL, MAPK3, WDR1, NCLN, ATP2B1, RASSF6, SLC30A9, NAF1, LIMD2, METRNL, REEP3, B4GALT3, TASOR2, CXCR4, TENT5C, SIVA1, UBE2V2, BEX1, PCMTD1, RNPEPL1, A4GALT, GLO1, RAN, B4GALT1, PDE7A, STAG1, ARHGAP17, MRPS17, DNAJC2, STARD5, ZDHHC14, MPC1, NFKBID, STX11, CD82, FGD2, MCTP2, SLC38A2, FYRD1, GPR18, SH3GLB1, PSMB8, GPR132, FTH1, TERF2IP, PRCC, CENPF, PPP1R16B, HSPH1, JCHAIN, MAP7D3, RGS1, CCR7, TMED4, DGKG, AHI1, ATP6V1G1, RBPJ, PSMB10, ZNF703, MYO1E, PXK, TECR, ARF4, USP34, PRCP, ANK3, PKIB, ZFP36L2, CD52, TSC22D3, GSPT1, SUMF1, SIRT2, EGR1, RPS20, WDR33, MEF2C, SOX4, MT-CO1, RGS2, ARHGDIB, MT-ND2, ZFPM1, SNAPIN, COPB2, CAMLG, CCNH, CMTM7, KDELR1, FAM53B, ISCA1, GPRIN3, SUMO3, RAD23A, CEP85L, ARIH1, UBE2E1, STAT1, IL7, PNKP, VAMP3, ECHS1, NR4A1, MAP4K4, HSF1, KLF12, PARP8, AREG, ZNF664, ABLIM1, CD3D, DDX39B, TSEN34, CD79B, NT5C, USP36, RPS3, TBX21, BTG1, OSER1, PYGO2, KIAA0040, RHOA, NSMCE2, CFLAR, CIITA, TMEM238, COXFA4, PITPNM1, RNASE4, ADGRE5, KAT6A, AMZ2, ABTB2, ADH1B, NXF1, TIMP1, DCN, CRIP1, LDLRAD4, BCL2, HMGN3, ICAM3, AGA, SYTL3, FOS, AFF3, PDE4B, MOB4, HSP90B1, NR4A3, DLGAP1, SEC61A1, ASL, SERPINB9, ADIRF, KLF6, MT-ND4, ATP9B, PRDX1, PPP1R10, FMC1-LUC7L2, CD58, PSMD7, RGCC, MT-ND4L, EPSTI1, ATP6AP1, CMTM6, STX4, FAM107B, ALCAM, SRGN, TRDMT1, CHD1, B3GNT2, ARHGAP24, CFD, ZEB2, CCM2, TOX4, ACO2, CST3, NDUFAF3, FCRL5, USP12, KTN1, LUZP1, BRI3, RPL13A, TCP11L2, SNRPC, GBP3, CSPP1, ISG15, BCAS2, DNAJC1, ABHD3, GON7, IFI27, STK17A, PLBD1, TOX2, GRHPR, SELL, RPL22L1, CCDC9, RHOF, TPM4, KPNA2, TRIM28, FHL1, SCN2A, MT-ND6, MAGT1, CCNG2, ARHGAP1, BLK, DUSP4, PSME2, PHF2, CAPN2, CD274, TBPL1, NAP1L4, CBX1, CSNK2B, MFAP4, SLTM, RFX3, RBM10, RPL9, CAST, ATF3, DCAF8, PARN, TASP1, ZNF277, TESC, BACH2, MT-ATP6, IFT57, TMEM87B, UBB, ARL8A, KIFBP, CSNK1G2, PIM3, EIF4A2, PZP, SAMSN1, FOSL2, TSC22D1, PHF3, VAV3, BTK, TIMP3, CDK17, KLF2, NEDD4L, BASP1, LPCAT1, GYG1, INF2, FYTTD1, NFYA, CDK2AP2, TCF4, CD72, PLAAT4, YTHDC1, PHACTR2, CIAO1, H2AJ, IFI6, EIF3G, ZC3HAV1, OGDH, CLNS1A, GRK5, JUNB, MT-CO2, RNF213, YDJC, PDCD4, RBIS, MACF1, FOXJ3
